Source: Rummagene, which extracts columns of genes from supplementary tables. Genes are given as human symbols even where the study used another organism, and not in the table's order.

Genes (7): PGK1, PLG, IGL, ALB, SERPINA1, NANS, FKBP4
Column: ijms-21-01681.nxml--Symbol
Caption: Peptidyl-prolyl cis-trans isomerase FKBP4 (Q9TRY0), Plasminogen (P06868) and N-acetylneuraminate synthase (Q1RMX7) (Figure 3 and **Table 2**)  Proteins identified by MS/MS in the oviduct fluid from isthmus of pregnant vs. cyclic heifersALBFKBP4IGHGIGLNANSPGK1PLGSERPINA1

Paper: PMC7084926
